Paper: PMC9351703
Source: Rummagene, which extracts columns of genes from supplementary tables. Genes are given as human symbols even where the study used another organism, and not in the table's order.

Column: MOI2022-5185951.nxml--Unnamed_0
Caption: from the previously published microarray dataset for normal liver, MYC tumors, and MET tumors (**Table 1**)  Relative expression for major glutamine influx transporters and catabolism enzymes in the normal liver, MYC HCC, and MET HCC tissues based on the microarray studiesNormal liverGlutamine influx transportersSLC6A14SLC6A19SLC7A5SLC7A6SLC7A7SLC38A1SLC38A2SLC38A5SLC38A7SLC38A8Glu catabolism emzymesGls2Glul
Genes (10): SLC38A1, SLC38A2, SLC38A5, SLC38A7, SLC38A8, SLC6A14, SLC6A19, SLC7A5, SLC7A6, SLC7A7
